Paper: PMC7350392
Gene lists read by software from the paper's tables and supplementary files (Rummagene). Names were converted to human gene symbols, whatever the organism studied; row order is not kept.

Column: v1.xml--Marker
Genes (11): CD101 CD14 CD19 CD33 CD34 CEACAM8 FCGR3B FUT4 MME NCAM1 PTPRC

Column: v1.xml-Table_18-Unnamed_0
Genes (14): BCL2 CD44 CD69 CXCR3 CXCR6 IL2 IL2RB IL7R ITGA1 ITGAE KLRG1 SELL TNF ZNF683

Column: v1.xml-Table_26-Epitope
Genes (12): CCR5 CD27 CD28 CD4 CD69 CD8A CTLA4 CXCR6 GZMB ITGA1 ITGAE TNFRSF9

Column: v1.xml-Table_27-Marker
Genes (16): CCR5 CCR7 CD101 CD27 CD28 CD38 CD69 CTLA4 CX3CR1 CXCR3 CXCR6 ITGA1 ITGAE KLRC1 KLRD1 TBX21

Column: v1.xml-Table_33-Marker
Genes (5): CD19 CD4 CD8A IL7R PTPRC

Column: v1.xml-Table_34-Marker
Genes (6): CCR4 CCR6 CD4 CXCR3 FOXP3 IL7R

Column: v1.xml-Table_37-Marker
Genes (7): CD4 CD69 CTLA4 ICOS IL7R LAG3 PTPRC

Column: v1.xml-Table_41-Antigen
Genes (6): CD14 CD19 CD27 CD4 CD8A KLRB1

Column: v1.xml-Table_51-Marker
Genes (7): CD19 CD24 CD27 CD38 IL10 NT5E TFRC

Column: v1.xml-Table_54-Unnamed_0
Genes (19): B3GAT1 CCR6 CD27 FCGR3B GATA3 ICOS IL13 IL17A IL17RB IL22 IL5 IL7R KIT KLRD1 NCAM1 NCR3 PTGDR2 TBX21 TNFSF11

Column: v1.xml-Table_60-Unnamed_0
Genes (24): CADM1 CCR7 CCR9 CD14 CD24 CD4 CD80 CD86 CD9 CLEC4C CSF1R DPP4 FCGR1A FCGR3B IL3RA IRF4 IRF8 ITGAE KIT NRP1 PTPRC SIGLEC1 THBD XCR1

Column: v1.xml-Table_61-Unnamed_0
Genes (10): CCR2 CD14 CSF1R CX3CR1 FCGR1A FCGR3B PTPRC SELL SIGLEC1 SPN

Column: v1.xml-Table_66-Antibody
Genes (14): CD14 CD19 CD2 CD34 CD38 FCGR3B FUT4 GYPA ITGA6 KIT MME NCAM1 PTPRC THY1

Column: v1.xml-Table_68-Molecules_synonyms
Genes (12): ACKR1 CDH5 EGFR HLA-DPB1 ICAM1 KRT8 MICA MICB ULBP1 ULBP2 ULBP3 VCAM1

Column: v1.xml-Table_76-Unnamed_7
Genes (18): CD4 CD69 CD8A GATA3 GZMB IL10 IL13 IL17A IL5 IL7R KLRK1 LAMP1 NCAM1 NCR1 PTPRC SELL TBX21 TNFSF10

Column: v1.xml-Table_77-Unnamed_6
Genes (11): CCR2 CCR5 CD14 CD80 CD86 CX3CR1 FCGR3B IL10 IL6 MRC1 PTPRC

Column: v1.xml-Table_94-Target
Genes (11): IL10 IL13 IL17A IL17F IL2 IL22 IL4 IL5 IL6 IL9 TNF

Column: v1.xml-Table_96-Specificity
Genes (7): B3GAT1 BTLA CCR7 CD28 CD4 CD8A CTLA4
